Paper: PMC8586263
Source: Rummagene, which extracts columns of genes from supplementary tables. Genes are given as human symbols even where the study used another organism, and not in the table's order.

Column: mmc1.xlsx-Proteins-Gene_Symbol
Caption: Multimedia component 1
Genes (1896): A2M AAR2 AARS1 ABCC1 ABCC4 ABCD3 ABCF2 ABHD10 ABHD14A-ACY1 ABHD14B ABR ACAA1 ACAA2 ACACA ACAD9 ACADM ACADVL ACAT1 ACAT2 ACLY ACO1 ACO2 ACOT7 ACP1 ACSL3 ACSL4 ACSL5 ACTBL2 ACTC1 ACTG1 ACTN1 ACTN4 ACTR1A ACTR1B ACTR2 ACTR3 ACYP1 ADAM10 ADAM17 ADAM9 ADAMTS1 ADAMTS3 ADCY3 ADD1 ADH5 ADK ADRM1 ADSL AFG2A AFG2B AGA AGL AGPS AGRN AHCY AHCYL1 AHNAK AHNAK2 AHSA1 AIFM1 AIMP1 AIMP2 AIP AKAP9 AKR1A1 AKR1B1 AKR1E2 AKR7A2 ALAD ALB ALCAM ALDH16A1 ALDH5A1 ALDH7A1 ALDH9A1 ALDOA ALG5 AMPD2 ANAPC1 ANAPC4 ANAPC7 ANKFY1 ANKRD28 ANLN ANO6 ANP32A ANP32B ANTXR2 ANXA1 ANXA11 ANXA2 ANXA3 ANXA4 ANXA5 ANXA6 ANXA7 AP1B1 AP1M1 AP2A1 AP2A2 AP2B1 AP2M1 AP2S1 AP3D1 AP3S1 APBA1 APEH APEX1 API5 APLP2 APMAP APOBEC3F APP APPL1 APRT AQR ARCN1 ARF4 ARF6 ARG1 ARHGAP1 ARHGAP18 ARHGAP20 ARHGDIA ARHGDIB ARHGEF1 ARHGEF2 ARHGEF4 ARHGEF7 ARL1 ARL6IP5 ARPC1B ARPC2 ARPC3 ARPC4 ARPC5 ARPC5L ARRDC1 ASNS ASPH ASS1 ATAD3A ATAD3B ATG7 ATIC ATL3 ATM ATP1A1 ATP1B1 ATP1B3 ATP2A2 ATP2B1 ATP2B4 ATP2C1 ATP5F1A ATP5F1B ATP5F1C ATP5MF-PTCD1 ATP5PB ATP5PD ATP5PO ATP6V1A ATRN ATXN10 AURKB AXL AZGP1 B2M BAG2 BAG5 BAIAP2 BASP1 BAX BCAP31 BCAT2 BID BIN1 BLMH BLVRB BMP1 BMP4 BOP1 BPNT1 BROX BSG BTD BTN2A1 BUB3 BZW1 C1QBP C1R CA4 CAB39 CAB39L CACNA2D1 CACYBP CAD CALB2 CALD1 CALM2 CALR CALU CAMK2B CAND1 CANX CAP1 CAPG CAPN1 CAPN2 CAPN5 CAPN7 CAPNS1 CAPRIN1 CAPZA1 CARM1 CARS1 CASK CASP4 CAST CAT CAV2 CBX3 CCBE1 CCDC51 CCDC68 CCDC80 CCDC90B CCN1 CCN2 CCT2 CCT3 CCT4 CCT5 CCT6A CCT7 CCT8 CD274 CD276 CD44 CD47 CD55 CD58 CD59 CD63 CD81 CD82 CD9 CDC16 CDC37 CDC42 CDC42BPB CDC5L CDCA8 CDIPT CDK1 CDV3 CELA2A CEP164 CEP55 CEP95 CERS2 CFL1 CFL2 CHMP2A CHMP2B CHMP4A CHMP4B CHMP6 CHPF CHST11 CHST4 CISD1 CIT CKAP4 CKAP5 CLDND1 CLGN CLIC1 CLIC3 CLIC4 CLIC6 CLSTN1 CLTA CLTB CLTC CLU CMPK1 CMTM6 CNDP2 CNN2 CNN3 CNOT12 CNP COASY COG4 COL12A1 COL18A1 COL4A2 COL5A1 COL6A1 COL6A2 COL7A1 COL8A1 COMMD1 COMMD3-BMI1 COPA COPB1 COPB2 COPE COPG1 COPG2 COPS2 COPS6 COPS8 CORO1B CORO1C COTL1 COX4I1 COX6C COX7A2 CPNE1 CPNE3 CPNE8 CPPED1 CPSF1 CPSF7 CPVL CRISPLD1 CRK CRKL CRNKL1 CRTAP CRYZ CS CSDE1 CSE1L CSF1 CSNK1A1 CSNK1G3 CSNK2B CSRP1 CSRP2 CST3 CSTB CSTF3 CTNNA1 CTNND1 CTPS1 CTSA CTSB CTSC CTSD CTSH CTSZ CTTN CUL2 CUL3 CUL5 CYB5B CYB5R1 CYB5R3 CYBRD1 CYC1 CYCS CYFIP1 CYRIB CZIB DACT2 DAG1 DAP3 DARS1 DBI DBN1 DBNL DCD DCTN1 DCTN2 DCTN3 DCTN4 DDAH1 DDOST DDT DDX1 DDX17 DDX18 DDX19B DDX20 DDX21 DDX39A DDX3X DDX42 DDX5 DDX6 DECR1 DEK DERA DET1 DHCR7 DHRS7 DHRS7B DHX29 DHX30 DHX9 DIABLO DIAPH1 DIAPH2 DIAPH3 DIP2B DIS3 DKC1 DKK1 DLAT DLD DLG1 DLG3 DLST DMBT1 DMGDH DNAJA1 DNAJA2 DNAJB1 DNAJB11 DNAJC13 DNAJC3 DNAJC7 DNAJC9 DNASE1L1 DNASE2 DNHD1 DNM2 DNMT1 DNPEP DOCK10 DOCK4 DOCK7 DOCK9 DOHH DPM1 DPP3 DPP7 DPYSL2 DR1 DRG1 DRG2 DSG1 DSG2 DSP DST DSTN DTYMK DUT DYNC1H1 DYNC1I2 DYNC1LI1 DYNC1LI2 DYNLL2 DYNLT1 DYSF EBNA1BP2 ECD ECE1 ECH1 ECHS1 ECI1 ECI2 ECM1 ECPAS EDC4 EDIL3 EEF1A1 EEF1B2 EEF1D EEF1E1 EEF1G EEF2 EFHD2 EFR3A EGFR EHBP1L1 EHD1 EHD2 EHD3 EHD4 EIF2AK2 EIF2B1 EIF2B2 EIF2B4 EIF2S1 EIF2S2 EIF3A EIF3B EIF3C EIF3D EIF3E EIF3G EIF3H EIF3I EIF3K EIF3L EIF4A1 EIF4E EIF4G1 EIF4G2 EIF4H EIF5 EIF5A EIF5B EIF6 ELAC2 ELMO2 ELP4 EMC1 EMC2 EMG1 EML2 ENAH ENDOD1 ENG ENO1 ENO2 ENO3 ENOPH1 EPB41L2 EPB41L4B EPDR1 EPHA2 EPN1 EPPK1 EPRS1 EPS15L1 EPS8L2 ERAP1 ERCC2 ERGIC2 ERH ERLIN1 ERLIN2 ERP29 ERP44 ESAM ESD ESYT1 ESYT2 ETF1 ETFA ETFB EVA1A EWSR1 EXOC2 EXOC3 EXOC4 EXOC5 EXOC6B EXOC7 EXOC8 EXOSC10 EXOSC7 EXOSC8 EXOSC9 EXT1 EXT2 EXTL2 EZR F11R F3 F5 FADD FADS2 FAF2 FAH FAM120A FAM162A FAM171A2 FARP1 FARSA FARSB FASN FAT1 FDPS FEN1 FERMT1 FERMT2 FERMT3 FH FHL1 FHOD1 FIP1L1 FKBP3 FKBP4 FLG2 FLII FLNA FLNB FLNC FLOT1 FLOT2 FMNL1 FMNL2 FN1 FN3KRP FNTA FRYL FSCN1 FSTL1 FTH1 FTL FTO FUCA2 FUS FXR2 G3BP1 G6PD GAA GABARAPL2 GALC GALE GANAB GAPDH GAR1 GART GAS2L3 GATAD2B GBA1 GBE1 GBF1 GCA GCLM GDI1 GDI2 GEMIN2 GEMIN4 GEMIN5 GET3 GFPT1 GFUS GGA1 GGCT GGH GID8 GIT1 GIT2 GLA GLB1 GLG1 GLIPR2 GLO1 GLOD4 GLRX3 GLUD1 GMPPA GMPPB GMPR2 GNA11 GNA13 GNAI2 GNAI3 GNAQ GNAS GNB1 GNB2 GNE GNG12 GNL3 GNPDA1 GNPNAT1 GNS GOLGA7 GOLPH3 GOLT1B GOT1 GOT2 GPC1 GPC6 GPD2 GPI GPRC5A GPS1 GRB2 GRHPR GRN GRPEL1 GRWD1 GSN GSR GSS GSTK1 GSTM3 GSTO1 GSTP1 GSTT2 GSTZ1 GTF3C4 GTPBP4 GUSB GYS1 H2AZ1 H2BC21 HACL2 HADH HADHA HAO1 HARS1 HAS1 HDAC6 HDGF HDLBP HEATR1 HEBP1 HEBP2 HECTD3 HEXB HGFAC HIGD1A HINT1 HINT3 HK1 HK2 HLA-A HLA-B HLA-C HM13 HMBS HMGA1 HMOX2 HNRNPA2B1 HNRNPC HNRNPF HNRNPH3 HNRNPL HNRNPM HNRNPU HNRNPUL1 HNRNPUL2 HP1BP3 HPCAL1 HPRT1 HPS3 HRNR HSD17B10 HSD17B11 HSD17B12 HSD17B4 HSP90AA1 HSP90AB1 HSP90B1 HSPA13 HSPA4 HSPA4L HSPA5 HSPA8 HSPB1 HSPBP1 HSPD1 HSPE1 HSPG2 HSPH1 HTT HUWE1 HYCC1 HYOU1 IARS1 IARS2 ICAM1 IDE IDH1 IDH3A IFIT1 IFIT2 IFIT3 IFITM3 IFT25 IGBP1 IGF2R IGFBP6 IGFBP7 IGLL5 IGSF8 IKBIP ILF2 ILF3 IMMT IMPA1 IMPDH2 INCENP INF2 INPPL1 INTS1 INTS2 INTS3 INTS5 IPO11 IPO4 IPO5 IPO7 IPO9 IQGAP1 IQGAP3 IRS2 ISG15 IST1 ITCH ITGA1 ITGA2 ITGA3 ITGA5 ITGA6 ITGB1 ITGB4 ITM2B ITPA ITPR2 JAK1 JUP KARS1 KCMF1 KCNN4 KHSRP KIF11 KIF14 KIF15 KIF20A KIF23 KIF2A KIF2C KIF3B KIF4A KIF5B KIFAP3 KLC1 KNTC1 KPNA2 KPNA6 KRT1 KRT10 KRT14 KRT16 KRT17 KRT18 KRT2 KRT31 KRT5 KRT6A KRT6B KRT77 KRT78 KRT8 KRT9 L1CAM LACRT LAMA3 LAMA5 LAMB1 LAMB2 LAMB3 LAMC1 LAMC2 LAMP1 LAMP2 LANCL1 LAP3 LAPTM4A LARP1 LARS1 LAS1L LASP1 LCN1 LCP1 LDHA LDHB LDLR LENG9 LGALS1 LGALS3BP LGMN LIG1 LIMA1 LIMCH1 LIN7A LIPA LLGL1 LMAN1 LMAN2 LMNA LMNB1 LMNB2 LNPEP LONP1 LOXL2 LOXL4 LRBA LRP1 LRPPRC LRRC1 LRRC57 LRRC59 LRRC8A LRRC8E LSG1 LSM12 LSM2 LSS LTA4H LTBP4 LTF LY6K LYAR LYN LYPLA1 LYPLA2 LZIC M6PR MACF1 MAGEB2 MAGED1 MAGED2 MAGT1 MAMDC2 MAN2A1 MAN2B1 MAN2B2 MANF MAP1B MAP2K1 MAP2K2 MAP2K3 MAP4K4 MAPK1 MAPK14 MARCKS MARCKSL1 MARK2 MAT2B MATN2 MATR3 MBD3 MBLAC2 MBOAT7 MBTPS1 MCAM MCM2 MCM3 MCM4 MCM5 MCM6 MCM7 MDH1 MDH2 ME1 MED14 MED20 MED23 MELK METAP2 MFAP4 MFGE8 MGA MGAT4B MGST3 MICOS13 MIF MITD1 MLEC MLKL MLST8 MMP1 MMP14 MMP19 MMP9 MMS19 MOB1A MOGS MPDU1 MPST MPZL1 MRPL12 MSH2 MSN MT-ATP6 MT-CO2 MT-CYB MTA2 MTCH2 MTHFD1 MTPN MTREX MUC16 MVP MYADM MYBBP1A MYG1 MYH10 MYH9 MYL6 MYL9 MYO10 MYO1B MYO1C MYO6 MYOF NAA15 NACA NAGK NAMPT NANS NAP1L4 NAPA NARS1 NASP NAT10 NCAPD2 NCAPG NCAPH NCBP1 NCEH1 NCKAP1 NCSTN NDFIP1 NDRG1 NDRG3 NDUFB10 NDUFS8 NECAP2 NEDD4L NEDD8 NEK9 NEU3 NHERF1 NHERF2 NHLRC2 NIBAN1 NIBAN2 NIF3L1 NIP7 NIPSNAP3A NLRX1 NMD3 NME1 NMT1 NOC4L NOG NOLC1 NONO NOP10 NOP2 NOP56 NOTCH2 NPAT NPC1 NPC2 NPEPPS NPLOC4 NPM1 NPTN NRAS NRP1 NRXN1 NSF NSFL1C NSUN2 NT5C2 NT5E NUCB2 NUCLEOLIN NUDC NUDCD1 NUDT21 NUDT5 NUMB NUP107 NUP133 NUP160 NUP188 NUP205 NUP37 NUP43 NUP62 NUP85 NUP93 NXN OAF OAS3 OAT OCIAD2 OGDH OGFOD1 OLA1 OS9 OSBP OSBPL3 OSBPL8 OSTF1 OTUB1 OXSR1 P4HA1 P4HB PABPC1 PACC1 PACSIN2 PAFAH1B1 PAFAH1B2 PAFAH1B3 PAICS PALLD PANX1 PAPSS2 PARK7 PARP1 PC PCBP1 PCBP2 PCK2 PCMT1 PCYOX1 PDCD10 PDCD2L PDCD5 PDCD6 PDCD6IP PDE12 PDE3A PDHB PDIA3 PDIA4 PDIA6 PDLIM1 PDLIM5 PDLIM7 PDXK PEA15 PEBP1 PEDS1-UBE2V1 PEF1 PELP1 PEPD PES1 PFAS PFKL PFKP PFN1 PGD PGK1 PGLS PGM1 PGM2 PGM3 PGP PGRMC1 PGRMC2 PHB1 PHB2 PHKB PHLDA1 PI4K2A PI4KA PICALM PIK3R1 PIN4 PIP4K2A PIP5K1A PITPNA PITPNB PKM PKN1 PKN2 PKP2 PKP3 PLAT PLAU PLAUR PLBD1 PLCB3 PLCD3 PLCG1 PLCXD2 PLD3 PLEC PLEK2 PLEKHB2 PLIN3 PLOD1 PLOD2 PLOD3 PLP2 PLS1 PLS3 PLSCR1 PLSCR3 PLXNB2 PM20D2 PMPCA PMPCB PNP PODXL POLD1 POLE3 POLR1A POLR1B POLR1C POLR2C POLR2E POLR2L POR POTEI PPA1 PPA2 PPFIBP1 PPIA PPIB PPIH PPIL1 PPM1F PPME1 PPP1CA PPP1CB PPP1R12A PPP1R13L PPP1R18 PPP1R7 PPP2R1A PPP2R5D PPP2R5E PPP3R1 PPP4C PPP4R1 PPP5C PPP6C PPP6R1 PPP6R3 PPT1 PPT2 PPWD1 PRCP PRDX1 PRDX2 PRDX3 PRDX4 PRDX5 PRDX6 PREP PRKAA1 PRKACA PRKACG PRKAG1 PRKAR1A PRKAR2A PRKCA PRKCSH PRKDC PRMT1 PRMT3 PRMT5 PROCR PRPF19 PRPF8 PRPSAP2 PRRC1 PRSS1 PRSS23 PRXL2A PSAP PSAT1 PSEN1 PSMA1 PSMA2 PSMA4 PSMA5 PSMA6 PSMB1 PSMB4 PSMB5 PSMB6 PSMB7 PSMB8 PSMC2 PSMC4 PSMC5 PSMC6 PSMD1 PSMD11 PSMD12 PSMD13 PSMD14 PSMD2 PSMD3 PSMD5 PSMD6 PSMD7 PSMD8 PSME2 PSME3 PSMG1 PTBP1 PTBP2 PTGES2 PTGES3 PTGR1 PTK7 PTP4A1 PTPN1 PTPN12 PTPN23 PTPRF PTPRG PTPRM PTRH2 PTX3 PUF60 PURB PVR PWP1 PXDN PXN PYCR1 PYGB PYGL QNG1 QSOX1 QTRT1 RAB10 RAB11B RAB12 RAB13 RAB14 RAB18 RAB1A RAB22A RAB23 RAB34 RAB35 RAB3GAP2 RAB4B RAB5C RAB5IF RAB8A RAB8B RABGGTA RAC1 RACGAP1 RAD21 RAD23B RAD50 RAE1 RALA RALB RALY RALYL RAN RANBP1 RANBP10 RANBP9 RANGAP1 RAP1A RAP1B RAP2C RAPH1 RARS1 RASA1 RBBP4 RBM3 RBM8A RBPMS2 RCC1 RCN1 RCN3 RDH11 RDX RECQL REEP6 RETSAT REXO2 RFC4 RFC5 RFTN1 RGS10 RGS20 RHBDF2 RHOA RHOC RHOT2 RIC8A RIGI RIPK1 RMND5A RNASET2 RNF213 RNH1 RNPEP RO60 ROCK1 ROCK2 RP2 RPA1 RPA2 RPA3 RPL10 RPL10A RPL11 RPL13 RPL14 RPL15 RPL18A RPL19 RPL21 RPL24 RPL26L1 RPL27 RPL29 RPL3 RPL30 RPL31 RPL34 RPL35 RPL37A RPL38 RPL4 RPL5 RPL6 RPL8 RPL9 RPLP0 RPLP1 RPLP2 RPN1 RPN2 RPS10 RPS12 RPS13 RPS14 RPS15 RPS16 RPS18 RPS19 RPS20 RPS21 RPS24 RPS26 RPS27 RPS27A RPS28 RPS29 RPS3 RPS3A RPS4X RPS5 RPS7 RPS8 RPS9 RPSA RRAGD RRAS RRAS2 RRM1 RRM2B RRS1 RSL1D1 RTCA RTN3 RTN4 RUVBL1 RUVBL2 RWDD1 S100A10 S100A11 S100A13 S100A16 S100A7 SACS SAE1 SAFB SAMD9 SAMHD1 SART3 SBDS SBSN SCAMP2 SCAMP4 SCARB1 SCARB2 SCCPDH SCGB2A2 SCP2 SCPEP1 SCRIB SCRN1 SDC1 SDC2 SDC4 SDCBP SDHA SEC11A SEC13 SEC16A SEC23A SEC24B SEC24C SEC31A SEH1L SEL1L SEMA3A SEMA3C SEMA7A SENP3 SEPTIN10 SEPTIN11 SEPTIN6 SEPTIN7 SEPTIN8 SEPTIN9 SERBP1 SERINC3 SERPINB1 SERPINB6 SERPINE1 SERPINE2 SERPINH1 SET SETX SF1 SF3A2 SF3B3 SFN SFT2D1 SFXN1 SGTA SH3BGRL SH3BGRL3 SH3BP4 SH3GL1 SH3GLB1 SH3GLB2 SHCBP1 SHKBP1 SHMT1 SHMT2 SIPA1L3 SKP1 SLC12A2 SLC12A4 SLC14A1 SLC16A3 SLC1A4 SLC1A5 SLC22A4 SLC22A7 SLC25A1 SLC25A10 SLC25A11 SLC25A13 SLC25A24 SLC25A3 SLC25A4 SLC25A6 SLC26A2 SLC26A6 SLC29A1 SLC2A1 SLC2A3 SLC31A1 SLC38A1 SLC38A2 SLC39A14 SLC3A2 SLC43A3 SLC44A1 SLC44A2 SLC4A10 SLC4A7 SLC5A6 SLC6A6 SLC75A1 SLC7A1 SLC7A11 SLC7A5 SLFN5 SLIT2 SLK SMARCA4 SMC2 SMC3 SMC4 SMCHD1 SMG1 SMS SMYD3 SMYD5 SNAP23 SND1 SNRNP200 SNRNP40 SNRPD1 SNRPD2 SNRPD3 SNRPE SNW1 SNX18 SNX6 SNX9 SOD1 SOD2 SORD SORT1 SPAG1 SPAG9 SPAST SPR SPTAN1 SPTBN1 SQSTM1 SRC SRGAP2 SRGN SRI SRM SRP14 SRP54 SRP68 SRP72 SRPX SRPX2 SRRT SRSF1 SRSF2 SRSF4 SSB SSBP1 SSR3 SSR4 SSRP1 ST13 ST3GAL1 STAM STAMBP STARD9 STAT1 STIP1 STK10 STK24 STK39 STMN1 STOM STOML2 STT3A STT3B STUB1 STX2 STX4 STX7 STXBP2 STXBP3 SUB1 SUCLG2 SUGP2 SUGT1 SUMF2 SUMO3 SUPT16H SUPT5H SVIL SVIP SWAP70 SYMPK SYNCRIP SYNGR2 SYPL1 TACSTD2 TAF15 TAGLN2 TALDO1 TAOK3 TARS1 TBC1D10A TBC1D10B TBC1D2 TBCA TBCD TBCE TCP1 TEP1 TEX10 TFAM TFPI TFPI2 TFRC TGFB2 TGFBI TGM2 THBS1 THBS3 THOC1 THOC2 THOC6 THOP1 TIMP1 TIMP3 TINAGL1 TJP1 TJP2 TK1 TKT TLE2 TLL2 TLN1 TM9SF2 TM9SF4 TMBIM1 TMCO1 TMED4 TMED5 TMEM126A TMEM138 TMEM14C TMEM167A TMEM43 TMEM63B TMOD3 TMPO TMX1 TNC TNFAIP2 TNFAIP8 TNFRSF10A TNFRSF10B TNPO1 TOLLIP TOM1 TOMM20 TOMM34 TOP2A TOP2B TOR1AIP1 TOR1AIP2 TOR1B TOR4A TP53 TPBG TPD52L2 TPI1 TPM1 TPM2 TPM3 TPM4 TPP1 TPP2 TPR TPRKB TPT1 TRA2A TRA2B TRAP1 TRIM16 TRIM25 TRIM28 TRIO TRIOBP TRIP10 TSG101 TSLIG3A TSLIG3B TSNAX TSPAN4 TSPAN6 TSPYL1 TSR1 TST TTC38 TTC7B TTI1 TTLL12 TTYH3 TUBA1A TUBA1C TUBA4A TUBA4B TUBB TUBB3 TUBB4A TUBB4B TUBB6 TUBB8 TUBGCP2 TUBGCP3 TUFM TWF1 TXN TXNDC17 TXNDC5 TXNIP TXNRD1 TXNRD2 TYK2 UAP1 UBA1 UBA2 UBA6 UBE2D2 UBE2D4 UBE2L3 UBE2N UBE2O UBE2V2 UBLCP1 UBQLN1 UBR4 UBXN1 UCHL3 UEVLD UFM1 UGDH UGGT1 UGP2 ULBP2 UMPS UNC13D UNC45A UPF1 UQCR10 UQCRB UQCRC1 UQCRC2 UQCRFS1 UROD USO1 USP14 USP5 USP7 USP9X UTP15 UTP18 UTRN VAC14 VAMP2 VAMP3 VAMP7 VAMP8 VANGL1 VARS1 VASP VAT1 VAV2 VBP1 VCL VCP VDAC2 VEGFA VIM VIPAS39 VKORC1L1 VMP1 VPS25 VPS29 VPS33A VPS35 VPS37B VPS37C VPS4A VPS4B VPS51 VWA1 WARS1 WASF2 WDR1 WDR11 WDR12 WDR18 WDR3 WDR44 WDR48 WDR77 WDR82 WNT5B WRNIP1 XIRP2 XPNPEP1 XPO1 XPO5 XPOT XRCC5 XRCC6 XRN2 XYLT2 YARS1 YBX1 YES1 YPEL5 YTHDC2 YWHAB YWHAE YWHAG YWHAQ YWHAZ ZC3HAV1 ZC3HAV1L ZDHHC5 ZMPSTE24 ZNF185 ZNF239
